Source: Rummagene, which extracts columns of genes from supplementary tables. Genes are given as human symbols even where the study used another organism, and not in the table's order.

Genes (23): AKR1C1, AKR1C2, AKR1C3, AKR1C4, AR, ESR1, ESR2, HSD11B1, HSD11B2, HSD17B1, HSD17B2, HSD17B6, NR3C1, NR3C2, OXER1, PGR, SLC39A9, SRD5A1, SRD5A2, STS, SULT2A1, SULT2B1, UGT2B7
Column: mmc3.xlsx-Table_S4_-_T_vs_non-T_DGE-Table_S4_-_Differential_gene_expression_analysis_of_steroidogenic_enzymes_between_paired_tumor_vs_non-tumor_tissues_within_the_RC_cohort

Genes (22): AKR1C1, AKR1C2, AKR1C3, AKR1C4, AR, ESR1, ESR2, HSD11B1, HSD11B2, HSD17B1, HSD17B2, HSD17B6, HSD3B1, NR3C1, NR3C2, OXER1, PGR, SLC39A9, SRD5A1, STS, SULT2A1, SULT2B1
Column: mmc3.xlsx-Table_S6_-_HGvsLG_DGE-Table_S6_-_Differential_gene_expression_analysis_of_steroidogenic_enzymes_between_high-_and_low-grade_tumours_within_the_TURBT_cohort

Genes (19): AKR1C1, AKR1C2, AKR1C3, AKR1C4, AR, ESR1, ESR2, HSD11B1, HSD11B2, HSD17B1, HSD17B2, HSD17B6, NR3C1, NR3C2, OXER1, SLC39A9, SRD5A1, STS, SULT2B1
Column: mmc3.xlsx-Table_S8_-_MIBCvsNMIBC_DGE-Table_S8_-_Differential_gene_expression_analysis_of_steroidogenic_enzymes_between_MIBC_and_NMIBC_tumours_from_both_cohorts

Paper: PMC11459583
